Paper: PMC7959092
Gene lists read by software from the paper's tables and supplementary files (Rummagene). Names were converted to human gene symbols, whatever the organism studied; row order is not kept.

Column: AMS-17-2-81093.nxml--Gene_symbol
Caption: metabolism and the subtypes associated with certain organs, giving a total of 12 GSDs (**Table I**)  Various types of GSDs (types of GSDs according to tissue-specific enzymatic deficiency)G6PCSLC37A4NPT4(?)Not specifiedGAAAGLGBE1PYGMPYGLPFKMPHKA2PHKBPHKG2PHKA1PHKA1(?), PHKG1(?)GYS2GYS1
Genes (14): AGL, G6PC1, GAA, GBE1, GYS1, GYS2, PFKM, PHKA1, PHKA2, PHKB, PHKG2, PYGL, PYGM, SLC37A4
